Source: Rummagene, which extracts columns of genes from supplementary tables. Genes are given as human symbols even where the study used another organism, and not in the table's order.

Genes (9): BIRC5, E2F7, ERBB2, ESR1, FOS, JUN, MMP2, MYC, VIM
Column: 13048_2018_Article_388.nxml--Gene
Caption: the information obtained from the STRING database, the PPI framework containing a total of 3**2**  The statistical results of connectivity degrees of the PPI networkJUNFOSBIRC5ESR1MMP2ERBB2E2F7MYCVIM

Paper: PMC5828062
